Paper: PMC3985627
Source: Rummagene, which extracts columns of genes from supplementary tables. Genes are given as human symbols even where the study used another organism, and not in the table's order.

Column: supp_gkt1401_nar-03055-x-2013-File010.xlsx-Dataset_S10-Motif_enrichement_analysis_for_3_categories_of_ARBs_in_epididymis
Caption: Supplementary Data
Genes (103): AFF4, AHR, AR, ARNT, ATF3, ATF4, BCL6, BRCA1, CTCF, CTCFL, E2F6, EGR1, EGR2, EGR3, EGR4, ELK4, EPAS1, ESR2, ETS1, ETV4, FLII, FOSL1, GABPB1, GCM1, GLI1, GLI2, GLI3, GLIS3, HES1, HES5, HIC1, HIF1A, HMGN1, HNF1B, HNF4A, HNF4G, HSF1, HSF2, IKZF1, INSM1, KLF12, MAX, MTF1, MYC, MYF6, MYOG, NFE2, NFIC, NHLH1, NR1H4, NR2C2, NR4A2, NRF1, NRL, OLIG1, PAX1, PAX4, PAX5, PAX6, PGR, RFX5, RUNX1, RUNX2, RUNX3, SIX5, SMAD4, SP2, SP3, SP4, SREBF1, SREBF2, STAT4, TAL1, TBX5, TCF12, TCF4, TEAD2, TFAP2A, TFAP2C, TFCP2, TFCP2L1, TFEB, TGIF2LX, THRA, TP63, USF1, VDR, WT1, ZBTB12, ZBTB33, ZBTB7B, ZIC1, ZIC2, ZNF143, ZNF219, ZNF263, ZNF304, ZNF350, ZNF423, ZNF503, ZNF671, ZNF691, ZNF8

Column: supp_gkt1401_nar-03055-x-2013-File010.xlsx-Dataset_S10-Unnamed_3
Caption: Supplementary Data
Genes (141): AFF4, AHR, AR, ARNT, ATF3, ATF4, ATF6, BRCA1, CBFA2T2, CTCFL, DBP, DEAF1, E2F2, E2F3, E2F6, EGR1, EGR2, EGR3, EGR4, ELF1, ELF2, ELK1, ELK4, EPAS1, ERG, ESR2, ESRRB, ETS1, ETS2, ETV1, ETV4, ETV7, FLII, FOSL1, FOXN1, GABPA, GABPB1, GLI1, GLI2, GLI3, GLIS3, GTF2IRD1, HES1, HES5, HIC1, HIF1A, HINFP, HMGN1, HNF1B, HNF4A, HNF4G, HSF1, HSF2, ID2, IKZF1, INSM1, JDP2, KLF12, MAFA, MAX, MAZ, MTF1, MYC, MYF6, MYOG, NFE2, NFE2L2, NFIB, NFIC, NHLH1, NR1H3, NR1H4, NR2C2, NR2F6, NR4A1, NR4A2, NRF1, NRL, PATZ1, PAX1, PAX2, PAX3, PAX4, PAX5, PAX6, PGR, PLAG1, PLAGL1, RFX3, RFX4, RFX5, RORB, SIX5, SMAD4, SOX10, SP1, SP2, SP3, SP4, SREBF1, SREBF2, STAT4, STAT6, TAL1, TBX5, TCF12, TCF4, TEAD2, TFAP2A, TFAP2C, TFAP4, TFCP2, TFCP2L1, TFEB, TGIF2LX, THRA, TP63, TP73, UBP1, USF1, VDR, WT1, ZBTB12, ZBTB33, ZBTB7A, ZBTB7B, ZEB1, ZIC1, ZIC2, ZNF143, ZNF205, ZNF219, ZNF263, ZNF304, ZNF350, ZNF423, ZNF503, ZNF589, ZNF671, ZNF691, ZNF8

Column: supp_gkt1401_nar-03055-x-2013-File010.xlsx-Dataset_S10-Unnamed_6
Caption: Supplementary Data
Genes (138): AHR, AR, ARNT, ATF3, ATF4, ATF6, BRCA1, CBFA2T2, CEBPA, CREB3L1, CTCF, CTCFL, DBP, E2F1, E2F2, E2F3, E2F6, EGR1, EGR2, EGR3, EGR4, ELF1, ELK1, ELK4, EPAS1, ERG, ESR2, ESRRA, ESRRB, ETS1, ETV1, ETV4, ETV7, FOSL1, FOXN1, GABPA, GABPB1, GLI1, GLI2, GLI3, GLIS3, GTF2IRD1, HES1, HES5, HIC1, HIF1A, HINFP, HMGN1, HNF1B, HNF4A, HNF4G, HSF1, IKZF1, INSM1, JDP2, JUN, KLF12, MAF, MAFA, MAX, MTF1, MYOG, NANOG, NFE2, NFE2L2, NFIC, NFKB1, NHLH1, NKX2-3, NR1H3, NR1H4, NR2C2, NR3C1, NR4A1, NR4A2, NRF1, NRL, PAX1, PAX2, PAX3, PAX4, PAX5, PAX6, PAX8, PBX3, PGR, PLAG1, PLAGL1, POU6F1, REST, RFX3, RFX5, RORB, SF1, SMAD4, SOX10, SP2, SP3, SP4, SREBF1, SREBF2, STAT6, TAL1, TBX5, TCF12, TCF4, TEAD2, TFAP2A, TFAP2C, TFAP4, TFCP2, TFCP2L1, TFEB, TGIF2LX, THRA, TP53, TP63, TP73, UBP1, USF1, VDR, XBP1, ZBTB12, ZBTB33, ZEB1, ZIC1, ZIC2, ZNF143, ZNF263, ZNF304, ZNF350, ZNF354C, ZNF423, ZNF589, ZNF671, ZNF691, ZNF71, ZNF711
